Paper: PMC11452393
Gene lists read by software from the paper's tables and supplementary files (Rummagene). Names were converted to human gene symbols, whatever the organism studied; row order is not kept.

Column: 41531_2024_Article_790.nxml-Table_2-Genes
Genes (10): LY6E, GAPDH, XCL2, FOS, IFITM3, MT2A, NFKBIA, JUN, CCL3, IER2

Column: 41531_2024_790_MOESM2_ESM.xlsx-Supplementary_Table_5-OFFICIAL_GENE_SYMBOL
Genes (85): ATP5PB, NDUFS7, NDUFV1, APAF1, NDUFA10, NDUFB6, NDUFB2, ADCY5, NDUFA12, NDUFA6, ATP5F1E, ATP5PD, CYCS, MT-ATP8, GNAI2, NDUFC1, MT-CO2, COX6A2, COX8A, ATP5F1B, ATP5MC1, CASP9, MT-ND4, NDUFB8, NDUFB5, COX7A2L, NDUFA13, NDUFV2, NDUFA2, MT-ND4L, MT-ATP6, NDUFC2, GNAL, NDUFA8, MT-ND1, COX7C, MT-ND2, NDUFC2-KCTD14, NDUFB10, COX4I2, ATP5MC2, COX6B2, NDUFAB1, COX7A2, DRD1, COXFA4, NDUFB7, NDUFS6, MT-ND6, NDUFA7, NDUFB1, ATP5PO, MT-ND5, NDUFA3, NDUFB11, MT-CO3, ATP5MC3, COX6C, COXFA4L2, NDUFS8, NDUFA11, NDUFS1, MT-ND3, GPR37, NDUFS3, GNAI1, NDUFS2, MT-CO1, NDUFS4, NDUFB9, NDUFA1, HTRA2, NDUFV3, ATP5F1D, MT-CYB, NDUFB4, NDUFS5, NDUFA9, ATP5PF, COX7B, COX8C, NDUFA5, ATP5F1C, NDUFB3, ATP5F1A
